Paper: PMC10184424
Source: Rummagene, which extracts columns of genes from supplementary tables. Genes are given as human symbols even where the study used another organism, and not in the table's order.

Column: 12906_2023_3985_MOESM2_ESM.xlsx-Additional_Table_3-Unnamed_1
Caption: chemical components of SMD were retrieved from TCMSP, ETCM, and SymMap databases (Additional Table **1**)  Additional file 2: Additional Table 1. All herbal components of SMD. Additional Table 2. Active components of SMD. Additional Table 3. Predicted targets of active components from SMD. Additional Table 4. Pathogenic genes of lung cancer downloaded from DisGeNET database. Additional Table 5. The CDR of active components
Genes (1208): AADAT ABAT ABCB1 ABCB11 ABCB4 ABCB5 ABCC1 ABCC2 ABCC3 ABCC4 ABCC8 ABCC9 ABCG2 ACE ACE2 ACER2 ACHE ACLY ACP1 ACP3 ACR ACVRL1 ADAM12 ADCY1 ADCYAP1R1 ADH1A ADH1B ADH1C ADH4 ADH5 ADH6 ADH7 ADIPOR1 ADIPOR2 ADORA1 ADORA2A ADORA2B ADORA3 ADRA1A ADRA1B ADRA1D ADRA2A ADRA2B ADRA2C ADRB1 ADRB2 ADRB3 AEBP1 AGBL2 AGER AGTR1 AHR AKR1A1 AKR1B1 AKR1B10 AKR1B15 AKR1C1 AKR1C2 AKR1C3 AKR1C4 AKT1 AKT2 AKT3 ALB ALDH1A1 ALDH1A2 ALDH1A3 ALDH1B1 ALDH1L1 ALDH1L2 ALDH2 ALDH3A1 ALDH5A1 ALKBH3 ALOX12 ALOX15 ALOX15B ALOX5 ALOXE3 ALPG ALPI ALPL ALPP AMY1A AMY1B AMY1C AMY2A ANPEP AOC2 AOC3 AOX1 APEX1 APLNR APLP2 APOBEC3A APOBEC3G APP AR ARG1 ASAH1 ASS1 ATF1 ATG4B ATIC ATP5F1A ATP5F1C AURKA AURKB AURKC AVPR1A AZIN1 B4GALT1 BACE1 BACE2 BAZ2A BAZ2B BBOX1 BCAT1 BCHE BCL2 BCL2A1 BCL2L1 BDKRB1 BDKRB2 BHMT BMP1 BRAF BRD1 BRD9 BRPF1 BRPF3 BRS3 BRSK1 C1R C3AR1 CA1 CA12 CA13 CA14 CA2 CA3 CA4 CA5A CA5B CA6 CA7 CA9 CACNA1A CACNA1B CACNA1D CACNA2D1 CACNB1 CAD CALM1 CAMK2A CAMK2B CAMK2D CAMK2G CAMKK2 CAPN1 CAPN2 CAPNS1 CAT CBR1 CBR3 CCNA2 CCNB1 CCNB2 CCNB3 CCND1 CCND3 CCR1 CCR2 CCR3 CCR4 CCR5 CCR6 CCR9 CD81 CDC25A CDC25B CDC25C CDK1 CDK2 CDK3 CDK4 CDK6 CELA1 CELA2A CERT1 CES1 CES2 CES3 CES5A CFB CFTR CHEK1 CHEK2 CHRM1 CHRM2 CHRM3 CHRM4 CHRM5 CHRNA1 CHRNA2 CHRNA4 CHRNA5 CHRNA7 CHRNB1 CHRNB2 CHRND CHRNE CHRNG CISD1 CLK1 CMA1 CNR1 CNR2 COMT COXFA4 COXFA4L2 CPA1 CPA3 CPA6 CPB1 CPB2 CPE CPN1 CPT1A CPT1B CPT2 CPXM1 CPXM2 CRBN CREB1 CREBBP CRYZ CSF1R CSNK1G2 CSNK1G3 CSNK2A1 CSNK2A2 CSNK2A3 CSNK2B CTBP2 CTDSP1 CTRB1 CTRC CTSB CTSG CTSH CTSK CTSL CTSS CTSV CXCL8 CXCR2 CYP11B1 CYP11B2 CYP17A1 CYP19A1 CYP1A1 CYP1A2 CYP1B1 CYP24A1 CYP26A1 CYP26B1 CYP27A1 CYP2A6 CYP2B6 CYP2C19 CYP2C8 CYP2C9 CYP2D6 CYP2E1 CYP2J2 CYP3A4 CYP4F2 CYP51A1 CYSLTR1 DAGLA DAO DAPK1 DAPK2 DAPK3 DBH DBI DDAH1 DDO DHCR7 DHODH DNM1 DNM2 DNPEP DPP7 DPYD DRD1 DRD2 DRD3 DRD4 DRD5 DUSP3 DYRK1A DYRK2 DYRK3 DYRK4 EBP EBPL ECE1 EDNRA EDNRB EEF1A1 EEF1A2 EGFR EGLN1 EGLN2 EGLN3 EIF4A1 EIF4A2 EIF4A3 EIF4H ELANE ELAVL1 ENPEP ENPP2 EP300 EPAS1 EPHX1 EPHX2 EPRS1 ERAP1 ERAP2 ERBB2 ERBB3 ERBB4 ERCC1 ERCC4 ERCC5 ERN1 ESR1 ESR2 ESRRA ESRRB ESRRG EZR F2 F2RL3 F3 FAAH FABP12 FABP2 FABP3 FABP4 FABP5 FABP9 FADS1 FDFT1 FDPS FEN1 FFAR1 FFAR4 FGB FGF1 FGF2 FGFR1 FGFR2 FGFR3 FGFR4 FGR FKBP1C FLT1 FLT3 FLT4 FNTA FNTB FOLH1 FOS FPR1 FRK FTO FUCA1 FUCA2 FURIN FUT4 FUT7 FYN G6PC1 G6PD GABBR1 GABBR2 GABRA1 GABRA2 GABRA3 GABRA4 GABRA5 GABRA6 GABRB1 GABRB2 GABRB3 GABRD GABRG1 GABRG2 GABRG3 GABRQ GABRR1 GABRR2 GALR1 GAPDH GAPDHS GATM GCGR GCLC GFER GFPT1 GGH GGPS1 GHSR GJA1 GLA GLI1 GLI2 GLO1 GLTP GNAI1 GNAI3 GNAO1 GNB1 GNG2 GNPAT GPBAR1 GPR139 GPR162 GPR174 GPR18 GPR183 GPR34 GPR35 GPR50 GPR84 GPRC6A GPT GPT2 GRIA1 GRIA2 GRIA3 GRIA4 GRIK1 GRIK2 GRIK3 GRIK5 GRIN1 GRK6 GRM1 GRM4 GRM6 GRM7 GRM8 GSK3A GSK3B GSR GSTA1 GSTK1 GSTM1 GUSB HAAO HAO1 HCAR1 HCAR2 HCAR3 HCK HCN1 HCN4 HDAC1 HDAC10 HDAC11 HDAC2 HDAC3 HDAC4 HDAC5 HDAC6 HDAC7 HDAC8 HDAC9 HEXA HEXB HGFAC HIF1A HIF1AN HKDC1 HMGCR HNF4A HPD HPGDS HPSE HRH1 HRH2 HRH3 HSD11B1 HSD11B1L HSD11B2 HSD17B1 HSD17B10 HSD17B12 HSD17B14 HSD17B2 HSD17B3 HSP90AA1 HSP90AB1 HSP90B1 HSPA1A HSPD1 HTR1A HTR1B HTR1E HTR2A HTR2B HTR2C HTR4 HTT ICMT IDE IDO1 IGF2R IGFBP1 IGFBP2 IGFBP3 IGFBP4 IGFBP5 IGFBP6 IKBKB IKBKG IL1B IL2 IL5 IL6 IL6ST IMPDH1 IMPDH2 ITGA4 JUN KAT2A KCNA1 KCNA10 KCNA2 KCNA3 KCNA4 KCNA5 KCNA6 KCNA7 KCNB1 KCND3 KCNH3 KCNJ11 KCNK10 KCNK2 KCNK3 KCNK9 KCNMA1 KCNN1 KCNN2 KCNN4 KCNQ2 KDM1A KDM2A KDM2B KDM3A KDM4A KDM4C KDM4D KDM4E KDM5A KDM5B KDM5C KDM6B KDM7A KDR KIF11 KIF20A KIT KLF5 KLK14 KLK2 KLK4 KLK5 KLK7 KLK8 KMO KYNU LAP3 LCN2 LCN9 LDLR LGALS1 LGALS3 LGALS4 LGALS7 LGALS7B LGALS8 LGALS9 LHCGR LIG1 LNPEP LPA LPAR1 LPAR2 LPAR3 LPAR4 LPAR5 LPAR6 LRP6 LRRK2 LTA4H LTB4R LTB4R2 LYPLA1 LYPLA2 LYZ MALT1 MAN2B1 MAOA MAOB MAP2K1 MAP3K7 MAPK1 MAPK10 MAPK11 MAPK14 MAPK3 MAPK4 MAPK6 MAPK7 MAPK8 MAPK9 MAPKAPK2 MAPKAPK3 MAPKAPK5 MAPT MARK4 MAX MB MBL2 MBNL1 MBNL2 MBNL3 MC1R MC3R MC4R MC5R MCHR1 MCL1 MDH1 MDH2 MET METAP1 METAP2 MGLL MGST1 MIF MITF MLYCD MME MMEL1 MMP1 MMP10 MMP12 MMP13 MMP15 MMP16 MMP2 MMP20 MMP26 MMP27 MMP3 MMP7 MMP8 MMP9 MPEG1 MPG MPL MPO MSR1 MT-CO2 MT-ND1 MT-ND2 MT-ND3 MT-ND4 MT-ND4L MT-ND5 MT-ND6 MTNR1A MTNR1B MYC NAAA NAALAD2 NAALADL1 NAE1 NAMPT NAT1 NCEH1 NCOA1 NCOA2 NCOA3 NCOR1 NCOR2 NDUFA1 NDUFA10 NDUFA11 NDUFA12 NDUFA13 NDUFA2 NDUFA3 NDUFA5 NDUFA6 NDUFA7 NDUFA8 NDUFA9 NDUFAB1 NDUFAF1 NDUFAF2 NDUFAF3 NDUFAF4 NDUFB1 NDUFB10 NDUFB11 NDUFB2 NDUFB3 NDUFB4 NDUFB5 NDUFB6 NDUFB7 NDUFB8 NDUFB9 NDUFC1 NDUFC2 NDUFS1 NDUFS2 NDUFS3 NDUFS4 NDUFS5 NDUFS6 NDUFS7 NDUFS8 NDUFV1 NDUFV2 NDUFV3 NEK6 NEU3 NFE2L2 NFKB1 NFKB2 NGFR NLRP1 NLRP3 NMBR NMUR1 NMUR2 NOD1 NOD2 NOS1 NOS2 NOS3 NOX1 NOX4 NPBWR1 NPC1L1 NPEPPS NPFFR1 NPFFR2 NQO1 NQO2 NR0B1 NR0B2 NR1H2 NR1H3 NR1H4 NR1I3 NR2E3 NR3C1 NR3C2 NR4A1 NR4A2 NR5A1 NR5A2 NRAS NSD2 NTSR1 NUAK1 OAT ODC1 OGA OGT OPRD1 OPRK1 OPRL1 OPRM1 OTC OXER1 P2RX1 P2RX4 P2RY10 P2RY12 P2RY14 P3H1 P3H2 P4HA1 P4HB P4HTM PABPC1 PADI1 PADI2 PADI3 PADI4 PAFAH1B2 PAM PAOX PARP1 PARP10 PARP14 PARP15 PAX8 PBK PCNA PCSK6 PCSK7 PDCD4 PDE11A PDE3A PDE3B PDE4A PDE4B PDE4C PDE4D PDE5A PDF PDGFRA PDK1 PDK2 PDK3 PDK4 PDPK1 PER2 PFKFB4 PGD PGF PGR PHF8 PHGDH PHKG2 PHLPP2 PHOSPHO1 PIK3C2A PIK3C2G PIK3R5 PIM1 PIM2 PIM3 PIN4 PKN1 PLA2G10 PLA2G1B PLA2G2A PLA2G2C PLA2G2D PLA2G2E PLA2G2F PLA2G4A PLA2G4B PLA2G4C PLA2G5 PLAA PLAT PLAU PLAUR PLCG1 PLCG2 PLEC PLG PMM2 PMP2 POLA1 POLB POLH POLI POLK POLL POLM PON1 PPARA PPARD PPARG PRKAA1 PRKAA2 PRKAB1 PRKAB2 PRKAG1 PRKCA PRKCB PRKCD PRKCE PRKCG PRKCH PRKCQ PRKDC PRKG1 PRKG2 PRNP PRSS1 PRTN3 PSMB1 PSMB2 PSMB5 PSMD14 PTAFR PTGDR PTGER1 PTGER2 PTGER3 PTGER4 PTGES PTGFR PTGIR PTGR1 PTGS1 PTGS2 PTK2 PTP4A1 PTP4A2 PTP4A3 PTPN1 PTPN11 PTPN12 PTPN2 PTPN6 PTPN7 PTPRC PTPRF PTPRG PTPRS PYGB PYGL QDPR QPCTL RAD51 RAF1 RAPGEF4 RARA RARB RARG RASGRP1 RASGRP3 RBBP9 RCE1 RCOR1 RDH8 REL RELA REN RET RHO RHOA RIPK1 RNASE1 RNASEH1 RNPEP ROCK1 ROCK2 RORA RPS6KA3 RPS6KB2 RRM1 RUVBL1 RXFP1 RXFP4 RXRA RXRB RXRG RYR2 S100B S1PR1 S1PR2 S1PR3 S1PR4 S1PR5 SAE1 SAT1 SCARB1 SCN10A SCN1A SCN2A SCN3A SCN4A SCN5A SCN8A SCN9A SCNN1A SELE SELL SELP SENP1 SENP2 SENP6 SENP7 SERPINA6 SERPINE1 SERPINH1 SGK1 SGK2 SHBG SHH SIGMAR1 SIRT2 SIRT5 SLC10A1 SLC11A2 SLC12A2 SLC12A5 SLC13A5 SLC15A1 SLC15A2 SLC16A1 SLC16A10 SLC16A3 SLC18A2 SLC1A1 SLC1A2 SLC1A3 SLC1A5 SLC1A6 SLC1A7 SLC22A1 SLC22A10 SLC22A11 SLC22A12 SLC22A2 SLC22A3 SLC22A5 SLC22A6 SLC22A7 SLC22A8 SLC25A20 SLC27A1 SLC28A2 SLC28A3 SLC2A1 SLC2A4 SLC37A4 SLC47A1 SLC47A2 SLC5A1 SLC5A10 SLC5A11 SLC5A2 SLC5A3 SLC5A4 SLC5A7 SLC5A9 SLC6A1 SLC6A11 SLC6A12 SLC6A13 SLC6A14 SLC6A15 SLC6A2 SLC6A3 SLC6A4 SLC6A5 SLC6A6 SLC6A7 SLC6A8 SLC6A9 SLC7A1 SLC7A11 SLC7A3 SLC7A4 SLC7A5 SLC8A1 SLCO2A1 SLCO2B1 SLCO4C1 SMAD3 SMPD2 SNCA SPHK1 SPHK2 SPR SQLE SRC SRD5A1 SRD5A2 SREBF1 SREBF2 SRPK1 SSTR1 SSTR3 SSTR4 ST3GAL1 ST3GAL3 ST6GAL1 STAT1 STAT2 STAT3 STAT4 STAT6 STK11 STK17A STK17B STS SULT2B1 TAAR1 TAB1 TACR1 TACR2 TAOK1 TAOK3 TAS1R1 TAS1R2 TAS1R3 TAS2R10 TAS2R13 TAS2R14 TAS2R19 TAS2R20 TAS2R31 TAS2R43 TAS2R46 TAS2R50 TAS2R7 TAS2R9 TBXA2R TBXAS1 TCF4 TDP1 TDP2 TERT TGM2 TH THRA THRB TLR2 TLR4 TLR7 TLR8 TLR9 TMIGD3 TNF TNFRSF1A TNKS TNKS2 TOP1 TOP2A TOP2B TPI1 TPMT TPP2 TRPA1 TRPM2 TRPM5 TRPM8 TRPV1 TSPO TSSK2 TTR TUBB1 TUBB3 TUBB8 TXN TXN2 TXNRD2 TYR UBA2 UBE2I UCHL1 UGT1A1 UGT1A10 UGT1A3 UGT1A4 UGT1A5 UGT1A6 UGT1A7 UGT1A8 UGT1A9 UGT2A1 UGT2A3 UGT2B10 UGT2B11 UGT2B15 UGT2B17 UGT2B28 UGT2B4 UGT2B7 USP4 USP5 USP7 UTS2R VCAM1 VCP VDR VEGFA VHL WDR5 WEE1 WNT3A XBP1 XDH XPO1 YARS1 YES1 YWHAG
